Paper: PMC5033653 (part 12 of 20)
Gene lists read by software from the paper's tables and supplementary files (Rummagene). Names were converted to human gene symbols, whatever the organism studied; row order is not kept.

Column: NIHMS753666-supplement-2.xlsx-pVA02-GENE_IDS_CANONICAL
Genes (1266): CDK10, TOGARAM1, IFNL2, NOP2, RGPD2, TOP6BL, MAP3K6, SHC2, ROR2, KRTAP4-7, MAP2, CST2, NEXN, SMN2, C5, DENND5B, FBN3, ZBTB48, LCE5A, TMEM175, GDF1, ZNF98, PTGS1, LANCL3, DNHD1, PIK3C2B, SARM1, MED13, IP6K3, CCDC154, MTR, FAM131B, GGN, GABPA, FCGR2A, ROGDI, TTC7A, HK2, TIGD7, NOTCH3, TMEM140, KRTAP10-11, IGFBP1, FZD10, LRP8, SLC27A3, ZBTB20, DAAM2, LTBP1, ATF7IP2, B3GNT4, TINAG, AVEN, LEPR, POM121L2, RSPH6A, DAAM1, ZNF629, NIBAN2, PRRC2A, GBGT1, AGAP6, MINDY4, RNF43, COX6A2, RGS19, EFTUD2, SPANXC, ZNF429, ZNF479, PTGFRN, OR51B6, ABCB6, ATP6V0E2, SACK1H, KRT18, KDM4C, KRTAP4-2, CNOT2, SCAF11, TTN, DNAH8, CEBPB, ADNP2, DGKH, PCNX2, ZNF77, CABLES1, PGRMC2, BPTF, LRRC72, KCTD19, TIGIT, FADS6, HS1BP3, GMPPB, CSF2RA, DQX1, IGSF6, DNAAF3, ZNF343, PWWP3A, ITPRID1, TXNDC2, CHAF1A, GSN, ZIC5, MIEF1, PDE3B, KDM2B, STAT1, NOC4L, ZNF234, PDZD2, SP3, IRF3, RNF25, TMED6, DHRSX, ARID1B, TEKTIP1, SLC34A1, ARHGEF5, AREL1, HCRTR1, CD248, MAP3K15, PLAUR, MARCHF9, SVEP1, NID2, CEP164, TRIM49C, SBSN, OR4F17, OR51A4, ZSCAN29, NBN, MCHR1, PLEKHG6, MYF6, SLC45A1, TPM4, MARCHF3, NLRP12, MMP25, LRRC7, ZNF320, SMARCA2, COLEC11, ALK, FAM8A1, TMC5, ESRP1, ADAMTS7, MYO5C, SCAP, SRP72, ZNF66, EMSY, FLG, TET1, NOXRED1, CACNA1D, CERS2, NAV3, ZNF440, TRIP11, SELENOM, STX18, ZNRF4, TRPV4, MAPK12, LRRC37A2, NPEPPS, POLQ, PHYH, ACP5, ADCK2, INSL3, RBMXL3, HOXD3, KIF13B, KIF1A, ZNF700, TOPAZ1, XPR1, MEIS3, SLC39A13, RHOBTB2, GRID2IP, TMEM216, SPDYE1, COL8A2, GOLGA8S, ZNF655, BHLHE22, PTPN23, IVL, DPP6, NELL1, GALP, CFAP44, ZDHHC20, RBM19, TPSAB1, OR10K1, MUC22, NOL4L, NAALADL1, SLC2A6, SPATA13, RNFT1, RAPGEF3, KRTAP4-8, CNTROB, GTF2E1, NBPF6, PRTG, CEP128, POMC, COL6A3, SMTN, PCDHA1, RFX7, SSR3, GOLGA8Q, SUGT1, PDZD9, MROH2A, ZYX, HECW2, NEK9, PPIP5K1, SH2D3C, TICAM1, SLC12A2, ZBTB4, PLB1, AHNAK, FANCG, CWC22, FAT4, GOLGA8O, FAM13B, OR1S2, BCR, AMY1C, DNAH11, PCDHA2, ATP12A, ZNF571, CDH15, KRT77, PIGZ, CEP126, POTEB2, COL5A2, PLCB3, CCNB3, VSIR, SH3TC2, PER3, OR2T34, GALNT6, DDX60L, SMCR8, OR2T7, PLEKHG4B, VCX3B, LMO1, ANAPC5, ST7L, KIF24, PRAMEF1, TARM1, MUC5B, GIGYF1, IGSF22, LIMCH1, CD320, ZNF469, CNTNAP3, GAREM2, TP53I13, FFAR3, GIMAP2, RP1L1, ALG14, TBK1, XAB2, A2ML1, RBFOX2, PDCD11, LGALS4, CLCN6, MFSD2B, HIVEP1, GARIN4, HROB, TBXA2R, MAP7, CTSB, VWA5B2, KNTC1, SAXO4, MEAK7, PLLP, FUT6, ATP2C2, TWIST1, HELQ, FAM171A2, NLRP8, RIPOR3, TIMCC, ZNG1A, MAP3K5, FAXDC2, XPNPEP1, OR10H5, TNC, COL6A2, TSPO, SLC36A3, MYO10, VSIG10L, LCN6, TAF4, CHD3, MKI67, ACSM3, LIPI, MUC20, XKR9, TAF1A, NBAS, ITIH2, CRYGD, TGM6, PEX6, RALGPS1, NINL, BICRA, TRIM64B, FANCF, DBP, ZNF443, ZNF841, NOMO3, RAD54L, ANKRD13A, PSMB11, PHLDB1, TDRD6, DAPL1, PILRB, CCT6B, ZNF708, FSCB, VAV3, HADHB, DTX3L, PADI3, CELSR2, SELL, ACTR10, CMYA5, COLGALT2, SLC28A3, PUS7, CCDC61, GDF7, VGLL3, AKAP8L, NME9, SYDE2, PODN, CLDN23, SH3KBP1, MUC12, KRT8, OTOL1, FBN2, TYK2, ARSH, LRP2, HECTD3, ZNF141, RAPGEF1, KRTAP5-7, KRTAP5-10, OR7E24, PCLO, USP36, KLK6, ADAT1, LAMP1, MICAL3, PPP2R1B, ITPKA, DNAH6, ZNF136, BPI, SCN10A, MRGPRF, LRP10, TESK1, ABCC2, SIX3, FBF1, RTEL1, LRPAP1, HPS4, USP34, NOXO1, HLA-DRB1, PCDHGA5, B3GNT6, FLG2, HTT, MEGF6, PSME1, ARSF, PRAMEF7, TARS2, P2RY6, TYMP, XRCC4, OR5M1, COL4A3, INTS9, MLPH, BRCA1, PROZ, PREX1, ZNF835, OR5M3, MMEL1, GPSM1, KMT2E, ZNF845, ABRAXAS2, RIN2, MAGEE1, CWH43, FTCD, GPRC5B, ADH5, KRTAP10-6, ARSD, ZNF728, ASCL4, GJC2, RHBDD2, ZAN, CSNK1D, OR8U1, TMC7, GLI1, CD109, SCAF1, MPPED2, DEFB129, GPR142, IKZF3, VEZF1, ZFHX4, FAT1, MLXIPL, DCHS1, CACNA1A, NAIP, GPX4, CD93, SCN4A, KRTAP9-4, HLA-DRB5, NUP98, ABCG8, FBLN2, VAC14, ITIH1, POLE, TCTN1, ABCC10, UTP14C, PCDHA7, SLC22A10, TLR2, KIAA0586, CD276, ATP2A3, NUTM2G, ZNG1B, CSPG4, TTC38, ZNF880, KCNK5, DAG1, UNC5A, ERCC8, TENT5A, OR4B1, PLIN1, SLC4A8, DRC1, ATG16L2, MPRIP, FOSB, ATG2B, EPYC, TGM1, MYRIP, PPP1R37, XCL2, PABPN1L, NCAPH, POTEE, WDR76, HTR5A, ZNF208, POU3F3, MUC2, COL8A1, NEFH, NAV2, PDE11A, TIAM2, PLAGL2, SCMH1, AIDA, NCAPG2, NBPF1, OR7G1, BRINP2, DGKQ, TAF12, HES3, EVL, TET2, PRB1, SPPL2C, ATXN1, TSPAN16, CILP2, KRTAP5-5, OR2B3, ZNF626, GPR148, NCOR2, HOXD1, SSTR1, SEMA6D, HDHD3, CDV3, EPS8, INF2, ZNF417, CACNA1C, MAPRE1, SAA2, CASKIN1, RAVER2, MUCL3, PDE4DIP, BNIP5, AGAP3, BRAT1, HPSE, YEATS2, KDM6B, IGFBP2, BOD1L1, GRK1, SHANK3, LIAT1, HACD4, GLIS3, DCPS, SP8, ABCB8, SEH1L, PTPN13, CHAC2, CCDC9B, HNRNPA0, FLII, PNO1, CP, FAM171A1, SYNE2, FAM178B, NID1, KRTAP2-4, ZNF419, ARHGAP4, USP35, HLA-DQA1, PTPRK, C8B, CFTR, TSPEAR, HRNR, OR4A16, ZNF70, NTSR1, AR, MINK1, YME1L1, ESRRA, ENDOU, STX8, LNP1, ABCG2, NDUFV3, EDA2R, ADAMTS12, SLC12A7, LPA, DVL1, DBX2, FASN, DOCK2, KRTAP9-9, EPHB2, PLPPR2, SHOX2, PRAMEF4, ATF7IP, EP400, NOP9, AADACL3, SATL1, OCM, HECTD4, SYT8, ZFHX3, RAB5A, ZNF823, NCF1, NCR1, ANKRD36, RNF19B, ODR4, ADGRL1, SGSH, KRTAP5-8, ZNF578, C1orf174, GOLGA8N, FOXB2, CEP295, ZNF345, CCDC81, IGSF9B, ZNF93, TSC2, SDCBP2, PYGL, MYO1A, INTS11, CDKAL1, PNPLA6, ARHGAP9, EXD3, APC, SLC4A11, NRG3, ACO1, ZSWIM3, CNTNAP3B, USF3, ITPRID2, DIP2B, ANKH, SPATA31A6, FGD5, OSBPL3, APOB, MAGEC1, SLX4, SLC22A31, TEX2, TLX3, GREB1, DDI2, ZNF154, KIAA1614, CAPN2, CHST8, VNN1, PRAMEF2, ZNF530, CYP2C18, IWS1, AIP, PHF10, CTBP2, SPATA25, PRB2, NPIPA5, NRXN1, CHRNA6, OR5B3, GID4, PRAMEF6, GCNA, CDK11B, NEK4, USP17L18, BRI3BP, NAF1, ZBBX, SLC14A2, C8orf48, ITGAL, ZNF575, KIF3B, KRTAP10-1, GAB2, GOLPH3L, SEMG1, AKIRIN1, ALG13, QRICH2, FAHD1, DUOX1, SUOX, CYP24A1, SWT1, STARD9, PGAP1, DACT3, ZNF74, HRCT1, SOX4, MEI4, RCAN1, OR6C3, OR2L5, MINDY2, SPRN, NUP42, HLA-B, SMPD1, TPRA1, THADA, ERAP2, ASPN, RPS6KA4, TUBAL3, NANOS1, MDN1, FBXO2, OR2T2, USP29, GCLC, TEDDM1, MAGED2, DIP2A, ESPNL, ANKZF1, AGAP4, SPEF2, KRTAP4-5, RTL1, ZNRD2, CDC42BPG, RASSF8, FRMD4A, COPG2, MED13L, ASNS, MCC, DCST2, CFAP251, CHPT1, EBLN2, ARMCX4, PRAMEF12, DGCR6L, FUT7, CCDC78, MRPS2, NOMO1, NPC1L1, B4GAT1, HLA-A, FAM111A, ABCD4, NHLRC3, ACTL8, CDHR5, DROSHA, GALNT18, ZNF268, C16orf90, SPMAP2, SPDEF, ZNF106, POM121, SPHKAP, NRAP, NPRL2, ZNF236, SCARF1, MUC7, XIRP2, SERPINB10, GSC2, ZNF254, AVPR1B, ALDOB, NLRP5, PRX, IFT70A, ALPK3, PITX3, FMNL1, ZNF638, TRPM1, ZNF189, ZNF90, MUC6, EFCAB5, KRTAP10-3, FOXK2, TCHH, PRR36, MMRN1, RPL12, GTF2IRD2B, LILRA6, SERPING1, ATRX, CTCF, PFKP, ASS1, CFAP20DC, TACC2, LRRC37A, ADAM23, DDX31, POU4F2, ALPG, ATAD5, KRTAP9-1, SF3B2, ALDH1A3, RNF31, HTATSF1, MAMDC4, TTLL2, CES5A, TTC13, CD300A, OR11H1, WDR87, CTDP1, FCRL5, RALY, ZNF568, ATP1A4, EXTL3, CLDN3, C14orf132, FAM186A, ALPK1, NACAD, PABPC3, GPBP1L1, DIO1, ZNF606, EXOC6, PPM1L, CLP1, ADCY4, ZAR1L, NHSL3, MUC4, DSPP, RPL14, KRT40, ZNF599, C1orf115, ARK2C, CASP7, GATA6, GOLGA8T, PLEC, SELE, EEF1AKMT2, TPTE2, SLC16A8, CD209, VWA8, DENND2C, KRTAP1-1, ATP2B3, SFXN3, GAK, CEP350, AGAP5, PDS5A, TSLIG3B, ZNF280D, ZCCHC2, TCAF2, DCAF8L2, BLVRB, HRC, EPS15L1, IGFN1, WIPF2, TIMELESS, MTFMT, STEAP3, MAGEC3, AP3B1, PCDHB15, PSMA8, ACOT7, SIPA1L2, SLC34A3, OR9I1, MICU2, CENPN, PLG, LPAR4, GFY, MUC21, SKA3, FOXD4L3, PCNT, PTER, PLIN4, LOXHD1, EVC2, KRTAP10-12, SERPINB12, HGFAC, SERHL2, ARHGEF16, ZBTB10, AHI1, HOXC12, GSPT1, ZNF226, UPK3BL1, SH2D5, ASCL2, LCN1, PMM1, IMPDH1, BCL2L12, FSIP2, C22orf23, MTTP, SPECC1L, PCDHB4, NKX3-2, SAMD1, PAPLN, OGFR, EPHB1, SERPINA1, NLRP4, KRTAP5-4, PRDM16, NUP205, TRIM48, DUS3L, USH2A, OR2M4, SACK1D, DNAJC13, KRT82, IL32, FBXW8, RTTN, DOCK8, LUC7L, KRT86, VRTN, BCL9L, CNTN5, HLA-DQB1, KDM5B, KCNRG, DDOST, HLA-DQA2, CLCN1, MUC17, TMPRSS7, CAB39L, EVA1C, FUT3, SPICE1, ACSF3, ANKAR, ERBB2, PRB4, TRIOBP, P2RX2, SLC9A3, CX3CR1, ATP9A, TLN2, DGKB, ADGRV1, KRTAP4-16, PACRG, TNRC6C, SOX30, CBLIF, ARID4B, SGO2, TJP3, FKBP10, PCDHA8, MUC16, MFSD6, ZNF729, DENND4B, CLN8, HTR3A, OR1J4, CCDC191, L3HYPDH, INTS10, PDILT, TDRD9, NOTCH1, MUC19, ELMO3, KCNH6, KLKB1, NAT8, RNF144A, SOX21, NUTM2D, SESN2, ASXL1, SVIL, NOP14, EIF4G3, ADAMTS14, PRAM1, TAL1, KRTAP10-2, LYST, MAP1A, GOLGA8H, TMC6, SRGAP1, CADPS, B4GALT3, SGPL1, TSPYL5, ZBTB47, DNAH7, ZNF471, ZBTB24, TCF15, DCAF12L2, MMP20, TBP, DRD4, FAM120B, SHROOM1, C6orf132, ALMS1, TBC1D5, SIPA1, SLC38A11, CCDC177, PPM1A, SULT1E1, KRTAP10-4, NABP2, CIC, KMT2C, IL12RB2, TMEM131, TRIB3, GAGE2A, TPX2, FAM110A, FMN1, NFXL1, POLK, ERICH6, PCYOX1L, NPC1, VPS37B, NOTCH2, CTNNAL1, ZNF804B, PTPRR, CNBD2, FAM47A, MDC1, HLA-C, LURAP1L, UQCRC1, F5, WDR62, HAS2, TUBGCP6, GABRR2, SYNGAP1, SKIDA1, ANKRD27, PEX5, ANGPTL6, VCX3A, MTMR11, SPMIP8, OIP5, TGOLN2, RAB3IL1, MRC2, GCNT4, MACF1, ERI2, ZNF135, SLC5A6, OR2T35, NWD1, TAF9B, RPN1, ZC3HAV1, PTPRQ, ZNF385C, ATP23, TNFRSF10C, COL24A1, HHIPL2, KIF13A, ADAMTS18, EEF1AKMT3, DIPK1C, PRG4, CDH26, TKFC, FAT2, HPSE2, COQ8A, SPNS3, DLGAP4, BLTP3A, TNRC18, GOLGA6C, ATN1, FOXD4L5, HSF1, GCAT, ACIN1, ZP4, ZDHHC11, CRBN, POLR3G, FAM47C, SYNE1, PSMB2, GDF11, ETNK1, CCNI2, SPTBN4, PRR12, WASHC4, ANO5, TBX2, FAAP20, SDK2, NAA16, PIWIL2, C2orf76, CHERP, UBXN11, PHF14, ABCB11, ORM1, HELZ, HSP90AA1, BAZ2A, USP26, GPAT2, PRKAA2, TNN, C19orf25, ATP7B, ZDHHC13, FGG, VPS8, BPIFB3, RPTN, A4GALT, UPF2, AP1G2, ESYT3, NCKAP5, ARHGAP11A, SH3GL1, CIPC, C5orf22, OR2M3, TMC4, KCNC3, NSUN7, WBP2NL, EPX, ATXN2, TNFAIP2, GRIK4, ABCA6, CLIC5, CRHR2, CCDC88C, OCA2, NTRK1, LDHD, UNKL, TCEA2, RGPD3, OBSCN, A1BG, MTF1, KIF15, SRCAP, SON, IL16, TENM3, POTEH, NOTCH4, OTOG, HOOK2, CRNN, GLUD2, PRDM9, KRTAP5-1, ZNF71, ABHD17A, ATXN3, CDK5RAP3, GSE1, FOXO6, CARD10, NBEAL1, MON2, AOC1, SEZ6L2, USP17L2, PTPRE, LRRC71, OR5AU1, OR5D14, PPIL2, CLN6, PFKFB3, TMEM86B, CLEC18A, PCDHA13, PAQR5, WNT9A

Column: NIHMS753666-supplement-2.xlsx-pVA02-GENE_SYMBOLS
Genes (1394): EXOC6, EIF4G3, MMP20, ZNF804B, ERICH6, NEXN, FGG, ARHGAP11A, PTPN23, NBPF15, ZBTB47, HECTD4, FCRL5, ZNF106, EPS15L1, TAF1A, FANCF, TMED6, SDCBP2, TDRD9, LEPR, NPEPPS, RGPD3, LIPI, ATXN1, PFKP, HGFAC, HLA-DQA2, ZDHHC20, GPRC5B, HELZ, TENM3, DPP6, FKBP10, CLCN6, TMC5, OGFR, TENT5A, CRHR2, CHTF18, PER3, ACOT7, PACRG, DNAJC13, POM121L2, NSUN7, PRDM9, TSC2, TRIM48, PRTG, FMNL1, ATRX, ABCG2, WIZ, PTPRK, DSPP, MPPED2, ZNF74, NID1, ZNF320, TESK1, SLX4, OR11H1, MARCHF3, PCDHA13, KRTAP10-12, NAALADL1, NCF1, IFT20, CLN8, AOC1, NTRK1, C1orf115, OR8U1, NTF4, UNC13A, OR5AU1, BRCA1, MAGED2, CSNK1D, SMPD1, LIG4, CCDC40, AIP, MAP7, ATF7IP2, TOPAZ1, KMT2E, ZNF226, FAXDC2, CERS2, ZFHX3, UBXN11, KLKB1, ANKAR, ATP6V0E2, FAT1, CLUL1, GALNT18, VKORC1L1, OR1J4, LPAR4, RNF31, MTTP, DGKQ, FAM8A1, PCDHA1, CTCF, PTER, MUC21, PSMB11, HACD4, SLC39A13, CEP290, ATF7IP, A4GALT, COL6A3, IFNL2, BRINP2, C14orf132, IGSF9B, SULT1E1, HTR5A, CDK10, TACC2, THADA, NBPF9, NBN, MYO5C, USP17L2, GREB1, PABPC3, ZNF136, ZNF71, SERPING1, SELENOM, GSPT1, SERHL2, PCYOX1L, ERI2, PEX6, MINK1, LOC102724197, KRTAP5-5, UTP14C, GALNTL6, KRTAP10-11, ABCC10, EXTL3, LILRB5, FZD10, LMO1, OTOG, DENND2C, MMRN1, LDHD, CCDC88C, ZNF700, TCHH, SPPL2C, GOLGA6L10, TNFRSF10C, ZNF77, MAP3K5, NINL, LAMP1, SLC28A3, ZBTB4, TGM6, PTGS1, NBAS, ANKLE1, IL16, LCN6, SHOX2, ZNF93, EEF1AKMT2, ZFHX4, TMEM175, AVEN, ARSD, ALG13, SEMA6D, HPS4, KRTAP9-1, VEZF1, KRT77, CCDC191, PRB2, NPRL2, CDH26, MEI4, IP6K3, TPTE2, FAM47C, ZNF568, C8B, MUC6, CCNJ, ZNF189, SAMD1, DNHD1, PRAM1, NANOS1, BCL2L12, NCR1, AR, INSL3, CEP128, CCDC78, KDM4C, PAQR5, PDZD2, YME1L1, KRTAP5-10, AGL, SEMG1, NCAPH, ZNF419, BAZ2A, SHC2, PLEKHG4B, APLN, ZNF236, CLP1, KDM2B, KRTAP4-7, PCLO, NEFH, NOC4L, CDK5RAP3, POU4F2, PRAMEF11, OR2M3, MAP1A, USP34, FAT4, PTPRQ, KRTAP4-8, CFTR, CHRNA6, FGD5, KCNH6, EPS8, PCDHA8, HOXC12, AGAP4, CFAP251, DNAH14, ARID4B, CSMD2, SSR3, IWS1, PDZD9, PMM1, MAGEB1, IRF3, CWC22, EMSY, NUP42, QRICH2, CDK11B, FBLN2, SMARCA2, AVPR1B, HTT, TCF15, TYMP, SPATA13, LPA, TSPEAR, CLEC18A, ZNF268, LIMCH1, COLGALT2, AP3B1, FFAR3, CHPT1, TMEM44, NBPF10, COL8A2, CD248, GHRL, TAF9B, TARM1, CTBP2, GOLGA8S, ZNF343, ZNF440, PDS5A, TBK1, ZSCAN29, RBMS2, POLR3G, CCDC39, ADAM23, UCK1, VPS37B, YEATS2, KRTAP4-16, IGSF22, DRC1, PLAUR, NABP2, LRRC37A, KDM5B, CGREF1, ZNF845, B4GALT3, CCDC61, HOXC4, DEFB129, TYK2, FUT3, TRAK1, P2RY6, KIF13A, INTS11, OR6C3, SH3GL1, MTF1, NOXRED1, LRP8, PHF10, GRK1, KRT86, KIF3B, SP3, TMEM86B, HROB, FOXB2, PLAGL2, OR4A16, NAT8, TTC38, PRAMEF5, DGKH, UNKL, GIMAP2, NTMT1, RNF25, SPRING1, ZDHHC13, NOTCH4, JMJD8, ALPK3, OR2T34, TSPAN16, OR2B3, HOXD3, MDN1, CABLES1, ETNK1, HELQ, RPTN, RGS19, POTEH, NAV2, STARD9, LTBP1, CHAF1A, STAT1, USF3, ELMO3, AP1G2, IKZF1, SELL, ZNF530, EFTUD2, HADHB, KRT82, SPRN, SHANK3, MMP25, ZNF729, SATL1, ANO5, DACT3, COX6A2, SLC5A6, XPNPEP1, TKFC, GSN, CAPN2, CST2, TDRD6, ATP2B3, FOXO6, FAM13B, CADPS, DLGAP4, SHROOM1, TET1, EDA2R, MAMDC4, KIF1A, MROH2A, ZP4, FOSB, SUOX, B3GNT4, GAGE2A, ANKZF1, NME9, SCARF1, CCNI2, NUP205, VCX3B, ACO1, SVEP1, APC, TIGD7, ASS1, ALDH1A3, ABCB6, RASSF8, LILRA6, GATA6, EPHB1, SGPL1, ZBTB10, GCNA, TAL1, SFXN3, KIAA0586, SGO2, ZYX, RRBP1, TP53I13, PDE4DIP, SON, OR2M4, UNC5A, DCPS, TAF12, TRPV4, GOLGA8N, SPNS3, ATG2B, TSPO, ABHD17A, ZNF575, PIWIL2, MAP3K15, ZNF141, PCDHB15, EPHB2, NID2, RHOBTB2, HS1BP3, RNF144A, CACNA1C, GSE1, TNN, GLIS3, SERPINB10, ANKRD36, EEF1AKMT3, SIPA1L2, SLC6A3, RAB5A, EPX, DHRSX, DVL1, WDR76, VWA5B2, CYP2C18, HECTD3, ZNF687, NUTM2D, ZDHHC24, PCDHA7, CCDC9B, POTEB2, C6orf132, ZNF728, HK2, CCDC74B, NPC1L1, SCN4A, NIT1, TEKTIP1, SEZ6L2, SLC16A8, GPAT2, LRPAP1, MCHR1, CACNA1A, DNAH7, BLVRB, CDV3, MICAL3, MKI67, SOX30, ANKRD27, TGOLN2, LCE5A, MIEF1, NCAPG2, HCRTR1, CLDN23, CIPC, LRRC71, NBPF12, MYO10, ZNF208, NOP14, TEX2, ATP7B, CCDC81, IFT70A, PIK3C2B, C22orf23, ITPRID1, NWD1, ALPK1, MRC1, CHD3, OR51B6, ORM1, FAM171A2, DDX60L, HTATSF1, PRAMEF12, TWIST1, FBN3, SLC12A7, PRB4, CFAP44, FANCG, MUC5B, SBSN, MFSD6, C5orf22, PLSCR5, TPX2, MAGEE1, RAB3IL1, HLA-DRB1, ODR4, PRAMEF6, OR2T35, DNAH6, GRID2IP, HPSE2, FAM47A, SELE, RNF43, HLA-A, NPLOC4, WIPF2, ARHGAP4, SYT8, WASHC4, CILP2, PODN, RNF19B, HLA-DQA1, NOMO1, TINAG, ASCL4, KRTAP9-9, NDUFB10, FASN, NHSL3, DAAM1, ATP8B3, SCN10A, GARIN4, ARHGEF5, LRP2, KRTAP2-4, STEAP3, OR10H5, FAM111A, ZNF280D, C1orf174, MMEL1, OR5D14, MCC, CCT6B, LCN1, ANKRD36C, ADAMTS12, ITIH1, NELL1, CES5A, CDC42BPG, SCMH1, RPS6KA4, GALNT6, RBM19, IGFBP2, ZNF841, NPIPA5, TMEM247, DIP2A, ADH5, IGFN1, PLLP, ASNS, C2orf76, TOGARAM1, ASPN, MED13, GAS2L2, SPDEF, PPIL2, POLQ, SAXO4, RIN2, MUCL3, SPECC1L, PROZ, C19orf25, IGFBP1, NCOR2, ARHGAP9, PIK3AP1, RBMXL3, GOLPH3L, ACIN1, HDHD3, MPRIP, PRKAA2, ARK2C, ACTR10, TUBAL3, DENND4B, POLK, SLC36A3, SLC27A3, CYP24A1, KRTAP10-1, ITPRID2, UQCRC1, AGAP6, ALK, TIGIT, TIMELESS, UPK3BL1, SLC9A3, CLDN3, FLII, B3GNT6, C16orf90, ZNF626, ICOSLG, CTSB, ASXL1, MUC17, DENND5B, ZDHHC11, ITPKA, KRTAP5-7, ZNF8, P2RX2, TSLIG3B, DPCD, FAM110A, NEK9, PRB1, OR4F17, OR2L5, SLAIN1, LUC7L, GCLC, MTMR11, CHERP, CEP164, SOX4, MDC1, ADAMTS7, ZNF578, KRTAP5-1, CNTNAP3, WNT9A, FBXO2, DGCR6L, MAGEC3, PCNT, VSIG10L, LOXHD1, ABCB8, OSBPL3, SEH1L, MAP3K6, NHLRC3, OBSCN, ZIC5, OR51A4, BNIP5, DNAAF3, RGPD2, ITIH2, OR2T7, PABPN1L, RP1L1, TEPSIN, ACSF3, PHF14, ARSF, CP, NIBAN2, ATG16L2, SLC4A11, A1BG, FAM131B, KRT40, CEP295, SPHKAP, TPSAB1, KRTAP10-6, TRPM1, LIX1L, PCDHGA5, PPP2R1B, ALPG, RAPGEF3, TBC1D5, ALDOB, DQX1, VIPR2, SIX3, FCGR2A, PSMB2, ABCA6, INTS9, INF2, RNFT1, ZNF823, ARSH, SMN2, SRCAP, MFSD2B, VPS8, MYO1A, ALMS1, DACH1, TARS2, NACA, KRTAP5-8, CSF2RA, IL32, SARM1, KRTAP4-5, MTR, TBX2, KDM4B, FSCB, SPMAP2, MINDY4, FAM171A1, CMYA5, TMC7, OVGP1, NAV3, ZNG1A, KCNRG, TPM4, TSPYL5, DRD4, ZNF571, ZBTB24, TET2, AGAP3, SH3TC2, KCTD19, ATP1A4, TUBGCP6, MLPH, ZNF469, SERPINA1, SYDE2, MAPRE1, HSF1, LURAP1L, WDR87, TXNDC2, NAIP, NLRP5, AIDA, KCNC3, XIRP2, TTC7A, PFKFB3, SKA3, VAC14, FOXD4L5, CRYAA, ATP12A, USP29, CNTNAP3B, OCA2, VAV3, OR5M1, CD109, ZNF70, PRAMEF1, GOLGA8O, DGKB, RAPGEF1, KRI1, ANGPTL6, NBPF1, MRPL23, BCR, HOOK2, USP35, PRAMEF2, GOLGA8H, OCM, PSCA, ABCD4, CNOT2, SKIDA1, ADGRV1, PILRB, CAMKK2, TRIP11, ADCY4, MEAK7, PPIP5K1, ZNF606, SCAF1, CLCN1, STX8, ARMCX4, CD320, NDUFV3, SPATA31A6, CARD10, SPMIP8, KIF13B, MAD1L1, DBX2, CACNA1D, CTDP1, MEGF6, MRPS2, ABCB11, CDHR5, OR12D2, ICA1, EHBP1L1, HTR3A, GOLGA8T, ZNF66, PEX5, FTCD, AMY1C, PDE11A, DTX3L, XPR1, SF3B2, ZNRF4, ZNF471, HLA-DQB1, AKIRIN1, MEIS3, DBP, IMPDH1, HLA-B, KRT8, KRTAP10-3, MARCHF9, SPTBN4, ZNF479, TOP6BL, NPC1, ADAMTS14, TEDDM1, ANKRD13A, HOXD1, ATP2C2, KRTAP10-4, CRNN, KRTAP4-2, OR2T2, NOMO3, PAPLN, TNRC18, SPATA24, MICAL2, ZNF835, HAS2, KRT18, DCST2, MYRIP, LGALS4, NLRP8, TMEM131, ABCG8, ZCCHC2, KLK6, OR10K1, SAA2, MAPK12, POLE, ZNF254, SCAF11, GTF2IRD2B, DCAF12L2, FUT6, MON2, NOXO1, FAT2, HES3, TIAM2, ACSM3, VNN1, POU3F3, HLA-DRB5, BCL9L, TBC1D3F, BRAT1, PRX, DROSHA, ZC3HAV1, MANEA, ABI3BP, VWA8, OR5M3, DIO1, PCDHB4, PIGZ, STX18, ANAPC5, GPR142, FLG2, NRXN1, SLC14A2, PLG, MUC22, DNAH11, PCDHA2, XKR9, OSCP1, ACP5, MUC4, HHIPL2, SVIL, PRDM16, TLN2, RPL12, SMTN, SDK2, PADI3, EBLN2, CTNNAL1, TPRA1, TRIB3, GGN, SACK1D, PRAMEF4, BHLHE22, ZNF708, MUC19, C8orf48, GDF1, AHI1, MACF1, PTPN13, SLC34A1, SCAP, MTFMT, MAGEC1, ANKH, NOTCH1, EP400, ZNF880, SLC45A1, MYRFL, SUGT1, NLRP4, PCNX2, FSIP2, PLA2G4E, ZNF655, USP36, ZSWIM3, RTL1, EVL, ATXN3, SYTL2, GRIK4, GIGYF1, RALY, RNF213, ASCL2, ZAR1L, PDE3B, GDF7, FUT7, NUTM2G, MUC8, SP8, GAK, SH3KBP1, PGRMC2, PTPRE, IGSF6, GJC2, AGAP5, CWH43, BICRA, NFXL1, CNTN5, SLC34A3, ESPNL, IVL, ADGRL1, NFKBIB, POM121, USP17L18, CEBPB, SWT1, ABCC2, DCHS2, ZBBX, GLUD2, PREX1, TRIM64B, GALP, PRAG1, ABCC12, NBPF6, C10orf53, PSME1, CDH15, FAHD1, ZNF429, CSPG4, AKAP8L, ACTL8, RALGPS1, C2CD3, GPX4, RTEL1, IL12RB2, CEP126, MRGPRF, EVA1C, PSMA8, CIC, PTK2B, HPSE, SIPA1, TICAM1, CTAGE8, COL6A2, TGM1, ROGDI, ESRRA, CCNB3, XRCC4, DCAF8L2, PRRC2A, RPN1, ADCK2, HIVEP1, OR4B1, GID4, RCAN1, NCKAP5, CRBN, GCNT4, FAM178B, CHST8, PLEKHG6, SYNGAP1, TMEM145, SH2D5, TLR2, KIAA1614, COL5A2, MYF6, SACK1H, KDM6B, RFX7, TMEM216, TRIOBP, GMPPB, CD93, MUC16, NBPF20, FAAP20, SOX21, CNTROB, IKZF3, CAB39L, GSC2, CFAP20DC, SERPINB12, TAF15, ZNF417, L3HYPDH, SSTR1, FBXW8, BPI, ZNF234, PYGL, CTNNBIP1, OR7G1, NACAD, HRNR, SPEF2, PLCB3, PRMT2, TMEM140, TIMCC, LRRC7, TRIM49C, GOLGA6C, TCAF2, ZNRD2, GFY, HRC, CELSR2, HYKK, NRG3, TSPY8, NAF1, TNC, CX3CR1, PGAP1, KRTAP1-1, TNFAIP2, DDOST, ZNG1B, TMC6, LYST, TCTN1, MLXIPL, GPSM1, DCHS1, ZNF90, FOXK2, SEPTIN7, PLIN4, CEP350, KRTAP5-4, COL4A3, CHAC2, PUS7, GGCT, COPG2, RPL14, NPIPB4, EVC2, RBFOX2, VGLL3, TNRC6C, PDILT, HNRNPA0, OTOL1, ZNF135, GAREM2, ZNF154, PTGFRN, CLN6, ATXN2, NAA16, POM121C, PHLDB1, ESYT3, TTC13, ADNP2, NOP2, SLC22A31, SESN2, ATAD5, DHCR24, ERAP2, POMC, PPM1A, CIRBP, CDKAL1, FADS6, VCX3A, NOL4L, F5, PLB1, RIMBP3, ITGAL, TTLL13, CNBD2, SMCR8, TBP, BPIFB3, SPICE1, RBP3, SRP72, PITX3, GABPA, CASKIN1, ZNF385C, KCNK5, TBXA2R, NOTCH2, FOXD4L6, SPANXC, ZBTB48, FBF1, LIAT1, KRTAP9-4, SORBS2, GOLGA8Q, COL24A1, CLIC5, ENDOU, PHYH, RAD54L, TTN, TTLL2, EXD3, PPM1L, USP26, ADAMTS18, ZNF98, ARID1B, ZNF443, NEK4, EFCAB5, ATP2A3, GOLGA6L1, GOLGA6L6, POTEE, KIF24, DIP2B, PPP1R37, FAM120B, CD300A, COL8A1, AREL1, DOCK2, KRTAP10-7, OR5B3, COLEC11, HSP90AA1, TNXB, FBN2, ALG14, NBPF14, CRYGD, C5, FAM186A, SLC12A2, UPF2, PTPRR, GBGT1, ARHGEF16, RIPOR3, OR1S2, DUS3L, PLCZ1, MRC2, LRP10, SRGAP1, ATP9A, AADACL3, TAF4, TMC4, CCDC154, GDF11, PLIN1, INTS10, GANC, PNO1, OR7E24, CD209, MUC12, SH2D3C, FMN1, SLC4A8, FLG, MUC7, ERCC8, ZNF629, OIP5, MED13L, WDR62, SPDYE1, HLA-C, CHST15, ROR2, DDX31, KMT2C, TRPV1, MINDY2, AGTPBP1, AHNAK, NOTCH3, CENPN, GABRR2, ZNF599, BPTF, DCDC1, COQ8A, RSPH6A, TMPRSS7, SLC22A10, TLX3, ATN1, PNPLA6, ERBB2, LNP1, PRAMEF7, KRTAP10-2, DOCK8, BRI3BP, LANCL3, MAP2, DAPL1, MUC2, GCAT, PRR12, SLC2A6, ST7L, TJP3, NOP9, USH2A, ZNF345, APOB, CNOT1, GAB2, GLI1, GTF2E1, MICU2, VRTN, LRRC72, KIF6, FCGBP, DUOX1, WBP2NL, CD276, KNTC1, COBL, NLRP12, A2ML1, EPYC, PCSK5, PRG4, SYNE2, NTSR1, ZBTB20, CCDC177, LRRC37A2, DRC10, SPATA25, HRCT1, CASP7, PDCD11, SGSH, TBC1D3G, DNAH8, RGS12, NUP98, BOD1L1, HECW2, RHBDD2, IQSEC3, RAVER2, NRAP, OR9I1, DAAM2, SYNE1, GPR148, GPBP1L1, VSIR, ABRAXAS2, DAG1, FRMD4A, BLTP3A, ZNF638, PLEC, MUC20, NBEAL1, ZAN, DBNL, XAB2, KIF15, TSEN2, TCEA2, SLC38A11, FOXD4L3, NKX3-2, ESRP1, ADAT1, DDI2, DIPK1C, ATP23, RTTN, XCL2
